Paper: PMC8449732
Source: Rummagene, which extracts columns of genes from supplementary tables. Genes are given as human symbols even where the study used another organism, and not in the table's order.

Column: BMRI2021-5340449.nxml--Gene
Caption: mRNA expression levels. The 2−ΔΔCt method was used to compute these relative expression levels. **Table 1**  Primer sequencesCDCA2KIF20ASPC25CHEK1SKA3BUB1Reverse: 5′-AGCTGGCAAATGGGTTTCAG-3′GAPDH
Genes (7): CHEK1, GAPDH, BUB1, CDCA2, SPC25, KIF20A, SKA3
